Source: Rummagene, which extracts columns of genes from supplementary tables. Genes are given as human symbols even where the study used another organism, and not in the table's order.

Genes (26): MIB1, BCL2, CCND1, TYMS, FASLG, XIAP, FAS, VEGFA, BCL2L1, HTR2B, VCAN, EGFR, KCNQ1, CTNNB1, BAX, AURKA, CDKN1B, TP53, MACROD2, CDKN1A, LMNA, CD44, CFLAR, LUM, ERBB2, CDX2
Column: 12885_2022_9473_MOESM1_ESM.xlsx-Blad1-Unnamed_1
Caption: protein biomarkers by scoring immunohistochemical stainings of tissue micro arrays (TMA), as described previously [**1**]  Additional file 1: Supplementary Table 1. overvies of the biomarkers previously published based on this cohort and included in the CART analysis

Paper: PMC8991490
